Paper: PMC9970285
Source: Rummagene, which extracts columns of genes from supplementary tables. Genes are given as human symbols even where the study used another organism, and not in the table's order.

Column: mmc1.docx-0-Gene_name
Caption: Supplementary Tables and Figures
Genes (14): CXCL10 RIGI OAS3 ACE2 IRF1 TMPRSS2 ISG15 STAT1 IFIT3 IRF7 TLR3 IFIH1 STAT2 IL6
